Gene lists read by software from the paper's tables and supplementary files (Rummagene). Names were converted to human gene symbols, whatever the organism studied; row order is not kept.

Genes (9): C12orf57, C2, C3, C4A, C5, C6, C7, C9, SUPT20H
Column: JCE-32-1.nxml--Case
Caption: TOE are shown. The echocardiographic measurements of the 13 cases evaluated are described in **Table 2**  Echocardiographic findingsC1C2C3C4C5C6C7C8C9C10C11C12C13

Paper: PMC9164913
